Paper: PMC9568560
Source: Rummagene, which extracts columns of genes from supplementary tables. Genes are given as human symbols even where the study used another organism, and not in the table's order.

Column: 41467_2022_33829_MOESM4_ESM.xlsx-SD3_-_Associations-Unnamed_7
Caption: depth and surface area, regional delineations, and phenotype nomenclature are summarised in Supplementary Data **1**  Supplementary Data 1-12
Genes (57): ADAMTS8, AMZ1, ANGPT1, ARHGAP27, C16orf95, CNNM2, CORO1C, DAAM1, DENND1A, DHFR, DPYSL2, EML1, EPHA3, FAM107B, FAM53B, FBXL7, FBXO16, FN1, FNIP1, GMNC, GNA12, IRAG1, ITGB5, KANSL1, KCNK2, KIAA0825, KIAA1614, LARS2, LINC02210-CRHR1, LPAR1, MACROD2, MAPT, MAST4, MEIS2, MSL2, NBEAL1, NEO1, NPLOC4, NSF, NUAK1, PARD3B, PAWR, PPP2R3A, PRKAG2, PTCH1, RPL37A, SACM1L, SCFD2, SEM1, SLC6A20, STX6, SUPT3H, TFEB, THBS3, WNT3, ZIC1, ZIC4

Column: 41467_2022_33829_MOESM4_ESM.xlsx-SD4_-_Bilateral_association-Unnamed_7
Caption: depth and surface area, regional delineations, and phenotype nomenclature are summarised in Supplementary Data **1**  Supplementary Data 1-12
Genes (79): ABRAXAS2, ADAMTS8, AMZ1, ANGPT1, ATXN2, BCL11A, C16orf95, CALCRL, CEP120, CHN2, CLYBL, COL26A1, CORO1C, CPED1, DENND1A, DHFR, ELMO1, ENPP2, EPHA3, ERBB3, FAM107B, FAM53B, FBXL7, FN1, GNA12, IGF2BP1, IRAG1, ITGB5, KANSL1, KCNC4, KIAA0825, KIAA1614, KIAA1755, LINC02210-CRHR1, LPAR1, LRRIQ1, MAPT, MAST4, MEIS2, MLLT10, MSL2, MSRB3, NBEAL1, NEO1, NHSL1, NPLOC4, NPM1, NSF, NUAK1, PAPPA, PARD3B, PAWR, PDGFRL, PDZRN4, PLEKHM1, PPP1R14B, PPP2R3A, PRKAG2, PRKCZ, PTCH1, RADIL, ROR1, RSPO2, SACM1L, SEM1, SEMA3A, SKIDA1, SLC6A20, SSH2, STX6, SUPT3H, TBX15, TFDP2, TFEB, THBS3, TSPAN19, WNT3, ZIC1, ZIC4

Column: 41467_2022_33829_MOESM4_ESM.xlsx-SD8_-_Coding_proxy_associations-Unnamed_5
Caption: depth and surface area, regional delineations, and phenotype nomenclature are summarised in Supplementary Data **1**  Supplementary Data 1-12
Genes (14): AMZ1, ARHGAP27, DHFR, EML1, EPHA3, GNA12, KANSL1, LINC02210-CRHR1, MAPT, NPLOC4, ROR1, SACM1L, SLC6A20, THBS3

Column: 41467_2022_33829_MOESM4_ESM.xlsx-SD8_-_Coding_proxy_associations-Unnamed_15
Caption: depth and surface area, regional delineations, and phenotype nomenclature are summarised in Supplementary Data **1**  Supplementary Data 1-12
Genes (13): ARHGAP27, CRHR1, EML1, GNA12, KANSL1, MAPT, MSH3, PDGFRL, PLEKHM1, SLC6A20, SPPL2C, STH, TSPAN10

Column: 41467_2022_33829_MOESM4_ESM.xlsx-SD9_-_Burden_analysis-Unnamed_2
Caption: depth and surface area, regional delineations, and phenotype nomenclature are summarised in Supplementary Data **1**  Supplementary Data 1-12
Genes (45): ABLIM1, ADORA2B, AHNAK, ANKRD36B, ANKRD37, BEND5, BTRC, C17orf78, CCHCR1, CD163L1, CDC42SE1, CRYZ, CTAGE6, DAPL1, DNAAF5, DONSON, DYNC1I1, EYS, FNBP1L, FRRS1L, GALNT6, H2AC14, IFNL2, IL10RA, KANK3, LYZL1, MAPK6, MIB1, MMP20, MYH11, NBEAL1, PIWIL1, PRMT8, PSG9, RILP, RIPK2, SELENOP, SERPINA3, SLC9A8, TDG, THOC7, VWA5B1, ZCCHC4, ZNFX1, ZSCAN20

Column: 41467_2022_33829_MOESM4_ESM.xlsx-SD10_-_eQTL_colocalization-Unnamed_10
Caption: depth and surface area, regional delineations, and phenotype nomenclature are summarised in Supplementary Data **1**  Supplementary Data 1-12
Genes (122): ADI1, ALS2CL, AMZ1, ARHGAP27, ARL17A, ARL17B, ATAD3B, C16orf95, CALCRL, CARF, CCDC43, CCDC88B, CENPF, CENPW, CORO1C, CORO6, CRHR1, CSNK1G3, CYLD, DCXR, DEPDC1B, DPM3, EEF1AKMT2, EFCAB5, EFNA1, EIF3E, ELOVL7, ENPP2, EPHA3, ERBB3, ESRRA, ESYT1, FAAP20, FAM43A, FBXL7, FMNL1, FNBP4, FOXF1, GBX1, GNS, GTF2A1L, HIGD2B, HSD17B3, ICA1L, IRAG1, ISYNA1, ITGB5, IYD, KANSL1, KCNC4, KCNK2, KIAA1614, LAMTOR2, LINC02210-CRHR1, LRRC2, LRRC37A, LRRC37A2, LYVE1, MAL2, MAP3K14, MAPT, MEOX2, MLLT10, MSH3, MSL2, MUC1, MYL6, NBEAL1, NHSL1, NR2E3, NR5A1, NSF, NSRP1, NTS, NUDT1, OR4S1, PLCD3, PLEKHG1, PLEKHM1, PNMA2, PNOC, PPP1R14B, PPP1R14C, PPP1R21, PPP2R3A, RAB5B, RASL11B, RASSF9, RNF146, RPRML, RPS26, RUNX2, RXFP4, SACM1L, SENP8, SKIDA1, SLC39A13, SLC5A5, SNF8, SPPL2C, SSH1, SSH2, STH, STON1, STX6, SUOX, SUPT3H, TAF2, TAL1, TFPI, THBS3, THBS4, TRPC1, TSPAN10, UBQLN4, UMPS, WNT3, WNT9B, ZIC1, ZIC4, ZNF501, ZNF852

Column: 41467_2022_33829_MOESM4_ESM.xlsx-SD10_-_eQTL_colocalization-Unnamed_11
Caption: depth and surface area, regional delineations, and phenotype nomenclature are summarised in Supplementary Data **1**  Supplementary Data 1-12
Genes (123): ADI1, ALS2CL, AMZ1, ARHGAP27, ARL17A, ARL17B, ATAD3B, C16orf95, CALCRL, CARF, CCDC43, CCDC88B, CENPF, CENPW, CORO1C, CORO6, CRHR1, CSNK1G3, CYLD, DCXR, DEPDC1B, DPM3, EEF1AKMT2, EFCAB5, EFNA1, EIF3E, ELOVL7, ENPP2, EPHA3, ERBB3, ESRRA, ESYT1, FAAP20, FAM43A, FBXL7, FMNL1, FNBP4, FOXF1, GBX1, GNS, GTF2A1L, HIGD2B, HSD17B3, ICA1L, IRAG1, ISYNA1, ITGB5, IYD, KANSL1, KCNC4, KCNK2, KIAA1614, LAMTOR2, LINC02210-CRHR1, LOC124902392, LRRC2, LRRC37A, LRRC37A2, LYVE1, MAL2, MAP3K14, MAPT, MEOX2, MLLT10, MSH3, MSL2, MUC1, MYL6, NBEAL1, NHSL1, NR2E3, NR5A1, NSF, NSRP1, NTS, NUDT1, OR4S1, PLCD3, PLEKHG1, PLEKHM1, PNMA2, PNOC, PPP1R14B, PPP1R14C, PPP1R21, PPP2R3A, RAB5B, RASL11B, RASSF9, RNF146, RPRML, RPS26, RUNX2, RXFP4, SACM1L, SENP8, SKIDA1, SLC39A13, SLC5A5, SNF8, SPPL2C, SSH1, SSH2, STH, STON1, STX6, SUOX, SUPT3H, TAF2, TAL1, TFPI, THBS3, THBS4, TRPC1, TSPAN10, UBQLN4, UMPS, WNT3, WNT9B, ZIC1, ZIC4, ZNF501, ZNF852
